Paper: PMC5111074
Gene lists read by software from the paper's tables and supplementary files (Rummagene). Names were converted to human gene symbols, whatever the organism studied; row order is not kept.

Column: srep36655.nxml--Unnamed_0
Caption: oligo-d(T) primers. qPCR was performed with the StratageneMx3000P using gene-specific forward and reverse primers (**Table 2**)  List of oligonucleotides used for quantitative RT-PCR analysisALPBMP4BMP7CHRDCHL2COL2A1COL10A1CPSF6FSTHNRPH1IBSPMMP13OPNTGFBR2TGFBR3
Genes (18): TGFB3 GREM2 BMPR2 TGFB2 NOG RUNX2 BMP3 GDF5 BMP5 FSTL4 SOX9 FSTL3 FSTL1 FSTL5 COL10A1 TGFB1 COL2A1 SOST

Column: srep36655.nxml--Gene
Genes (14): CHRD BMP7 CHRDL2 CPSF6 COL10A1 BMP4 FST HNRNPH1 MMP13 SPP1 COL2A1 TGFBR2 TGFBR3 IBSP
